Source: Rummagene, which extracts columns of genes from supplementary tables. Genes are given as human symbols even where the study used another organism, and not in the table's order.

Genes (236): ABCA1 ABCB1 ABO ACE ACE2 ACHE ADH1B ADRB1 ADRB2 AGT AGTR1 ALB ALDH1A2 ALDH2 ALOX5 ALOX5AP APEX1 APLNR APOA1 APOC3 APOH BDNF BHMT C3 C5 CACNA1C CACNA1D CACNA1F CACNA1S CBS CCL2 CCR2 CCR5 COMT COX8A CPB2 CTLA4 CXCL12 CXCL8 CYBA CYP11B2 CYP1A1 CYP2C19 CYP2C8 CYP2C9 CYP2J2 CYP3A4 CYP3A5 CYP4F2 DDC DPP4 DRD3 EDNRA EDNRB EPHX2 ESR1 ESR2 F10 F11 F12 F13A1 F13B F2 F2R F5 F7 F8 FABP2 FCGR2A FGA FGB FGG FOLH1 G6PD GABRA1 GABRA2 GABRA3 GABRA4 GABRA5 GABRA6 GABRB1 GABRB2 GABRB3 GABRD GABRE GABRG1 GABRG2 GABRG3 GABRP GABRQ GGCX GLA GP1BA GPX1 GPX3 GRIN1 GRIN2A GRIN2B GRIN2C GRIN2D GRIN3A GRIN3B GSTM1 GSTT1 HABP2 HBA1 HBB HDAC9 HIF1A HLA-DQB1 HMGCR HMOX1 HSPA1A HTR2A ICAM1 IGF1 IL1A IL1B IL1RN IL4 IL6 IL6R IMPA2 INS ITGA2B ITGB1 ITGB2 ITGB3 KDR LDLR LGALS2 LPA LPL LTA LTA4H LTC4S MMP1 MMP12 MMP2 MMP3 MMP9 MPO MS4A2 MT-CO1 MT-CO2 MTHFR MTR MTRR MYLK NOS1 NOS2 NOS3 NPC1L1 NPR3 NPY P2RY1 P2RY12 PCSK9 PDE10A PDE1A PDE1B PDE1C PDE2A PDE3A PDE3B PDE4A PDE4B PDE4C PDE4D PDE5A PDE6A PDE6B PDE6C PDE6D PDE6G PDE6H PDE7A PDE7B PDE8A PDE8B PDE9A PGR PIK3CA PLA2G7 PLAT PLG PON1 PPARA PPARD PPARG PRKAG2 PRKCH PROC PROCR PROZ PSMA6 PTGER1 PTGER2 PTGIS PTGS1 PTGS2 REN RGS7 SAA1 SELE SELP SERPINA1 SERPINA3 SERPINC1 SERPINE1 SH2B3 SLC29A1 SLC6A2 SLC6A3 SLC6A4 SNAP25 SOD1 SOD2 TBXA2R TBXAS1 TCN2 TERT TF TFPI TGFB1 THBD TLR2 TLR4 TNF TP53 VCAM1 VDR VEGFA VKORC1 VWF XDH
Column: mmc2.xlsx-Sheet1-Target
Caption: Supplementary material

Genes (321): ABCA1 ABCB1 ABO ACE ACE2 ACHE ADAMTS13 ADD1 ADH1B ADIPOQ ADRB1 ADRB2 AGT AGTR1 ALB ALDH1A2 ALDH2 ALOX5 ALOX5AP APEX1 APLNR APOA1 APOA5 APOB APOC3 APOH ARHGEF10 BDNF BHMT C3 C5 CACNA1C CACNA1D CACNA1F CACNA1S CBS CCL11 CCL2 CCL5 CCR2 CCR5 CD14 CD40 CDKN2A CDKN2B CELSR1 CETP COL4A1 COMT COX8A CPB2 CRP CTLA4 CX3CR1 CXCL12 CXCL8 CXCR3 CYBA CYP11B2 CYP1A1 CYP2C19 CYP2C8 CYP2C9 CYP2J2 CYP3A4 CYP3A5 CYP4A11 CYP4F2 DBP DDC DPP4 DRD3 EDN1 EDNRA EDNRB ENG EPHX2 ESR1 ESR2 F10 F11 F12 F13A1 F13B F2 F2R F5 F7 F8 FABP2 FBN1 FCGR2A FGA FGB FGG FMO3 FOLH1 FOXF2 FOXQ1 G6PD GABRA1 GABRA2 GABRA3 GABRA4 GABRA5 GABRA6 GABRB1 GABRB2 GABRB3 GABRD GABRE GABRG1 GABRG2 GABRG3 GABRP GABRQ GAS6 GGCX GH1 GJA4 GLA GNB3 GP1BA GP6 GPX1 GPX3 GRIN1 GRIN2A GRIN2B GRIN2C GRIN2D GRIN3A GRIN3B GSTM1 GSTT1 HABP2 HBA1 HBB HDAC9 HFE HIF1A HLA-DQB1 HLA-DRB1 HMGCR HMOX1 HNF1A HP HSPA1A HSPA1B HSPA1L HTR2A ICAM1 IGF1 IL10 IL18 IL1A IL1B IL1RN IL4 IL4R IL5RA IL6 IL6R IL9 IMPA2 INS ITGA2 ITGA2B ITGB1 ITGB2 ITGB3 KALRN KCNK17 KDR KIF6 KL LDLR LGALS2 LIPC LLGL2 LPA LPL LRCH1 LTA LTA4H LTC4S MGP MMP1 MMP12 MMP2 MMP3 MMP9 MPO MS4A2 MT-CO1 MT-CO2 MT-ND1 MT-ND2 MTHFR MTR MTRR MX1 MYLK NINJ2 NOS1 NOS2 NOS3 NOTCH3 NPC1L1 NPPA NPR3 NPY OLR1 P2RY1 P2RY12 PCSK9 PDE10A PDE1A PDE1B PDE1C PDE2A PDE3A PDE3B PDE4A PDE4B PDE4C PDE4D PDE5A PDE6A PDE6B PDE6C PDE6D PDE6G PDE6H PDE7A PDE7B PDE8A PDE8B PDE9A PDGFD PECAM1 PGR PHACTR1 PIK3CA PITX2 PLA2G7 PLAT PLG PON1 PON2 PPARA PPARD PPARG PRKAG2 PRKCH PROC PROCR PROZ PSMA6 PTGER1 PTGER2 PTGIS PTGS1 PTGS2 REN RETN RGS7 RNF213 RNLS RUVBL2 SAA1 SCGB1A1 SELE SELENOS SELP SELPLG SEMA5B SERPINA1 SERPINA3 SERPINC1 SERPINE1 SH2B3 SLC29A1 SLC6A2 SLC6A3 SLC6A4 SNAP25 SOD1 SOD2 SPP1 TBXA2R TBXAS1 TCF21 TCF7L2 TCN2 TERT TF TFPI TGFB1 THBD TLR2 TLR4 TNF TNFRSF11B TNFSF4 TP53 TPH2 TSPAN2 TWIST1 UCP2 VCAM1 VDR VEGFA VIP VKORC1 VWF XDH XRCC1 ZCCHC14 ZFHX3 ZPR1
Column: mmc1.xlsx-Sheet1-Gene_symbol
Caption: Supplementary material

Paper: PMC10189095
